Paper: PMC9543070
Gene lists read by software from the paper's tables and supplementary files (Rummagene). Names were converted to human gene symbols, whatever the organism studied; row order is not kept.

Column: v1.xml-Table_1-Gene_Symbol
Genes (12): GSS, IDI1, RPL18, PCBD1, MIF, PLA2G2A, PHGDH, NT5E, NNT, PPIL1, SREBF1, GAPDH
